Paper: PMC4231335
Gene lists read by software from the paper's tables and supplementary files (Rummagene). Names were converted to human gene symbols, whatever the organism studied; row order is not kept.

Column: 1897-4287-11-16.nxml--Gene
Caption: Furthermore, there are established diagnostic criteria for Li-Fraumeni [20,21] and Cowden syndromes [22,2**3**]  Clinical criteria guidelines and mutation probability models utilized for HCRABRCA1MLH1nonePTENCDKN2A
Genes (20): RET, VHL, CDKN2A, MUTYH, APC, BRCA1, PTEN, TP53, FH, NF1, RB1, POLE, FLCN, MLH1, CDH1, MEN1, CHEK2, SMAD4, STK11, TSC1
